Gene lists read by software from the paper's tables and supplementary files (Rummagene). Names were converted to human gene symbols, whatever the organism studied; row order is not kept.

Genes (122): ABAT ACADS ACP1 ACSF2 ALDOA ALPL ANXA4 ANXA6 APEH ARPC2 BCKDHB C1QBP CAPZB CLIC4 CLPP CLTA COX17 COX4I1 COX5A CRK CROT CRYZL1 CTNND1 DAB2 DAP DBNL DDB1 DDT DNPEP DPY30 DSP EBNA1BP2 EIF3A EML4 ENO2 FBP1 FLNA GABARAPL2 GALK2 GALM GALT GLDC GLUL GPD1L GPX1 GUSB HADH HDHD2 HK2 HMGN1 HNRNPD HNRNPF HNRNPK HYI IAH1 IFRD1 ITGB1 IVD LRP2 LRRC59 MAN2C1 MPST MRPL45 MYL6 NARS2 NDUFS1 NDUFV1 NME2 NOLC1 NPM1 NSFL1C NSUN2 NT5C NUDT5 NUDT9 NUP37 OGDH OLA1 OSTF1 OXCT1 PARP4 PDCD4 PDE12 PGM1 PGP PHB2 PMPCA PPP1CA PPP6C PRPSAP1 PSMA2 PSMA7 PTER REPS1 RNPEP RPL15 RPL23A RPL26 RPL7 S100A13 SCPEP1 SH3BGRL2 SIAE SLC25A4 SSBP1 SUCLG2 TCOF1 TMPO TMSB10 TPD52 TPK1 TPMT TTC38 TUBA4A TXNDC17 UQCRQ VAPA VDAC3 YBX2 YWHAE YWHAH ZYX
Column: EMS201736-supplement-Table_S2.xlsx-GSEA_RapaLink_blastoid_diapause-Supplementary_Table_S2_GSEA_and_PCA_of_human_blastoid_and_mouse_blastocyst_proteomics_data

Genes (230): ACOX1 ACSL1 ACYP1 ADK AFAP1L2 AHDC1 AJUBA AKAP1 ALDH2 ALDH7A1 ALDH9A1 ALPG ANXA8L1 ARHGAP29 ARID3A ASS1 ATAD3A ATAD3B ATP1B1 ATP6V0D2 BCAM BCAT2 BHLHE40 BIN2 BZW2 CADM1 CALD1 CALM1 CAPN2 CAST CBLB CBR1 CD276 CDC42EP1 CDH1 CGNL1 CLUH CNDP2 COBLL1 COL6A1 CORO2A COXFA4 CTNNA1 CTNNB1 CTNND1 CTSL CTSZ CYRIA DAB2 DAG1 DCTD DDAH2 DEGS1 DHX37 DOCK1 DOCK9 DPF3 DSC2 DSC3 DUSP23 EFHD1 EGFR ELMO1 EML4 ENPEP EPS15L1 FAM151A FHIP1B FHL2 FLOT2 FTH1 FUBP1 FUT8 GAB2 GCH1 GJA1 GLDC GLIPR2 GNE GNG12 GNL3L GPRC5A GRAMD4 GSDME H1-10 HDGF HEBP2 HELLS HEXIM1 HOOK1 HP1BP3 HSPA2 HSPG2 IQGAP1 ISOC1 ITGA6 ITSN1 JAM3 KANK4 KHDC3L KIAA1217 KLF5 KSR1 LAMA1 LAMB1 LARGE2 LRCH1 LRRC1 LTV1 LVRN MARCKS MBD2 MBNL1 MCRIP2 MICALL1 MMP14 MORF4L2 MPP1 MPZL1 MSI2 MSX2 MTHFD2 MYO1D MYO9B NECTIN1 NHERF1 NHSL3 NID1 NPC2 NRDC NUCB2 NUDT3 NUP210 OAT OSBPL9 OTUD5 OVOL1 PALM2AKAP2 PAPOLA PAPSS2 PARVA PDCD4 PFKP PHC2 PHLDB3 PLCD1 PLEKHA6 PLEKHF1 PLEKHG3 PLEKHO2 PLXNA2 PLXNB2 PNP POFUT2 PPFIBP2 PPIC PPM1B PPP1R13L PRKAR1A PRSS12 PSME1 PTS PXN RAB11FIP5 RAB20 RAD23B RALB RASSF2 RBPMS RILPL1 RIPOR2 RP2 RPS6KA3 RRAD S100A11 S100P SAMHD1 SELENOH SEMA7A SEPTIN8 SFXN1 SH2D4A SH3GL3 SH3KBP1 SHTN1 SLC12A9 SLC1A3 SLC1A5 SLC2A3 SLC39A14 SLC6A6 SLCO4A1 SLCO4C1 SMS SNX1 SNX12 SORD SPTLC2 SRC STARD10 STS SUN2 SYNE2 TACSTD2 TDRP TEAD3 TENM3 THYN1 TIAM1 TINAGL1 TLN1 TMSB10 TNIK TOMM34 TPM1 TPM4 TRIM26 TRIOBP TSC22D2 TYMP TYRO3 UBE2S UGCG VGLL1 WDR74 YAP1 YRDC YWHAH ZFP36L1 ZNF362
Column: EMS201736-supplement-Table_S2.xlsx-GSEA_RapaLink_blastoid_mTORi-GSEA_of_normal_and_rapalink_paused_blastoids_against_protein_set_mTORi; EMS201736-supplement-Table_S2.xlsx-GSEA_CHX_blastoid_mTORi-GSEA_of_normal_and_CHX_treated_blastoids_against_protein_set_mTORi

Genes (477): A4GALT ABAT ABCG2 ACD ACOX1 ACTN2 ACYP1 ADGRL3 ADK AFAP1L2 AGGF1 AGO3 AGPAT2 AGPAT3 AHDC1 AJUBA AK3 AKAP1 AKR1B10 ALDH1A3 ALDH2 ALDOC ALKBH2 ALOX5 ALPG ALPL ALPP ANKRD50 ANXA1 ANXA3 ANXA6 ANXA8L1 AP5M1 APOA1 APOC1 APP ARHGAP29 ARID3A ARRB1 ARSA ASS1 ATAD3B ATP1B1 ATP6V0D2 AURKA AURKB BBS1 BCAM BCAT2 BNIP3 BPGM BTG1 C19orf33 C1QBP C2orf68 C2orf72 CADM1 CALD1 CALM1 CAPN2 CAST CBLB CBR1 CBX2 CCNB1 CD274 CD276 CD47 CD81 CDC123 CDC42EP1 CDC6 CDH1 CDK2 CDKN1C CEACAM6 CEBPB CENPX CES1 CGGBP1 CGNL1 CKMT1B CKS1B CLTB CLYBL CNDP2 COA4 COBLL1 COL12A1 COL1A1 COL1A2 COL2A1 COL3A1 COL4A2 COL6A1 COXFA4 CRB3 CRYAB CRYBG2 CRYL1 CRYZ CSF2RA CSRP1 CTNNA1 CTNNB1 CTNND1 CTSL CTSS CTSV CYP51A1 CYRIA DAB2 DAG1 DCN DCTD DDAH2 DEGS1 DENND1A DEPTOR DHCR24 DLG3 DNAJB6 DNM3 DNMT3B DOCK9 DPF3 DPPA4 DSC2 DSC3 DUT EEF1G EEF2K EFHD1 EFNB2 EGFR EIF1 EIF4EBP2 ELF3 ELMO1 EMILIN2 ENPEP EPHA1 EPPK1 ERCC1 ESD ETFA FADS2 FAM110A FAM151A FAM234A FBLN1 FBRSL1 FDFT1 FER1L5 FGFR1 FHIP1B FHL2 FIGNL2 FLOT2 FMNL3 FN1 FOXN3 FOXO1 FREM2 FTH1 FTL FUT8 FYTTD1 GARRE1 GATA3 GATA6 GDA GDF15 GJA1 GLIPR2 GNA12 GNE GNG12 GNG4 GNPDA1 GPC1 GPRC5A GPT2 GRB7 GRHL3 GSKIP GTF2I H1-0 H1-10 HDGF HEBP2 HECA HELLS HEXB HEXIM1 HLA-A HLA-G HMOX1 HOOK1 HP1BP3 HPX HSPA2 HSPA6 HSPB1 HSPG2 IDH2 IDH3A IGFBP2 IGSF1 IGSF3 IMPDH2 INPP1 INPP5D IRAK1 ISOC1 JAM3 JCAD JMJD8 KANK4 KBTBD8 KCNAB2 KDM5A KDM5B KDM5C KHDC1L KHDC3L KHDRBS3 KIAA1143 KIAA1191 KIF22 KIFC1 KLF16 KLHDC2 KPNA2 KYAT3 L1TD1 L3MBTL2 LAMA1 LAMB1 LAMC3 LARGE2 LDLR LEFTY2 LRP1 LRP2 LRRC1 LYN MAB21L4 MACROH2A1 MAP3K20 MARCKS MBD2 MBNL1 MCC MCRIP1 MCRIP2 MDK MICALL1 MIDN MKI67 MME MMP14 MMP15 MPP1 MRFAP1 MSH6 MSI2 MSMO1 MSX2 MT2A MTFP1 MTHFD2 MUC15 NACC1 NATD1 NECTIN1 NEFH NFATC2 NHSL3 NID1 NIN NKIRAS2 NLRP7 NMI NUCB1 NUCB2 OAS2 OAT OLAH OLR1 ORC6 PALM2AKAP2 PAPOLA PARVA PCK2 PCOLCE PCYOX1L PDCD2 PDCD4 PDGFRA PEA15 PFKP PGK2 PGRMC2 PHC2 PHLDB3 PIAS4 PIK3C2A PKP2 PLA2G4A PLEKHA2 PLEKHA6 PLEKHF1 PLOD2 PLPP3 PLTP PLXNB1 PLXNB2 POLD1 POLI PPFIA3 PPFIBP2 PPIC PPM1B PPP1R9A PRAP1 PRDX5 PRKAR1A PRSS8 PSAT1 PSME1 PTK7 PTPRE PTPRF PTS PYCARD PYGO2 QSOX1 RAB15 RAB20 RAB31 RAB33B RBPMS RFK RIF1 RILPL1 RMI2 RNF138 RNF141 RPL30 RPLP0 RPLP1 RPLP2 RPS12 RPS17 RPS21 RPSA RPUSD4 RRAD RREB1 RRM2 S100A11 S100A4 S100A9 S100P SAMHD1 SCD SCEL SDC4 SEMA7A SEPTIN8 SERPINB5 SERPINB9 SFXN1 SH2D4A SH3KBP1 SH3TC1 SHTN1 SIRAL1 SLC15A4 SLC16A3 SLC1A3 SLC1A5 SLC25A29 SLC25A6 SLC2A1 SLC2A3 SLC39A14 SLC4A11 SLC6A6 SLC7A4 SLCO4A1 SLCO4C1 SMIM7 SMPDL3A SNAP23 SNX12 SORD SPARC SPINT1 SPTLC1 SPTLC2 SQSTM1 SRM SRP19 SSX2IP STARD10 STARD5 STMN1 STOM STS STX3 SULT2A1 SYNE2 TACC1 TACSTD2 TAGLN2 TBC1D2 TBC1D23 TBC1D4 TDRP TENM3 TIAM1 TIMELESS TIMMDC1 TINAGL1 TK1 TM7SF2 TMBIM6 TMEM245 TMEM260 TMSB10 TNIK TOM1 TOMM22 TOMM34 TOR2A TPK1 TPM1 TPM2 TPM4 TPT1 TPX2 TRIM26 TSC22D2 TSPAN15 TTF2 TXNIP TYMP TYMS TYRO3 UBE2H UBE2M UBE2S UBE2T UCHL1 UCK2 USP28 USP40 UVRAG VGLL1 VIM VSNL1 VTCN1 WBP2 WDHD1 WDR37 YAP1 YBX3 YOD1 YRDC ZFP36L1 ZNF217 ZNF362 ZNF407 ZNF428 ZWINT
Column: EMS201736-supplement-Table_S2.xlsx-PCA_blastoids_loadings-GENE

Genes (115): ABAT ACYP1 ADK AKAP1 ANXA6 ANXA8L1 APP ARFGEF1 ASAH1 ATF7IP BEND3 CAPN2 CAST CBR1 CD81 CGGBP1 CGNL1 CNDP2 COA4 COBLL1 COL6A1 CSRP1 CYP51A1 DEGS1 DEPTOR DLG3 DSC3 EEF2K EFHD1 EFNB2 ENPEP ETFA FDFT1 FN3K FTH1 FTL GJA1 GNG12 GPT2 GTF2I H1-0 HAT1 HELLS HMOX1 HTT INA KDM5C KHDRBS3 KIAA1143 KIF20A KIF23 KIFC1 L1CAM L1TD1 LARGE2 LIG1 LRRC1 MBD2 MCL1 MORF4L2 MPP1 NACC1 NENF NUDT4B OAT OGT PALM2AKAP2 PAPSS2 PIAS4 PLXNB2 PMVK PPFIBP1 PPIL2 PTK7 PTPRF PTS RIF1 RPLP0 RREB1 RRM2 SAMHD1 SCD SH3GL3 SLC16A3 SLC1A5 SLC2A1 SLC6A6 SNX12 SPINT1 SPTLC1 SPTLC2 SQSTM1 STARD10 STX3 TACC1 TAGLN2 TIMELESS TK1 TMBIM6 TNIK TOMM34 TP53I3 TPK1 TPT1 TSC22D2 TTF2 UBE2H UBE2T USP15 USP28 VAPA YOD1 ZMYM3 ZNF362 ZWINT
Column: EMS201736-supplement-Table_S3.xlsx-CHX_vs_normal-name

Genes (229): ACOX1 ACSL1 ADK AFAP1L2 AHDC1 AJUBA AKAP1 ALDH2 ALDH7A1 ALDH9A1 ALPG ANXA8L1 ARHGAP29 ARID3A ASS1 ATAD3A ATAD3B ATP1B1 ATP6V0D2 BCAM BCAT2 BHLHE40 BIN2 BZW2 CADM1 CALD1 CALM1 CAPN2 CAST CBLB CBR1 CD276 CDC42EP1 CDH1 CGNL1 CLUH CNDP2 COBLL1 COL6A1 CORO2A COXFA4 CTNNA1 CTNNB1 CTNND1 CTSL CTSZ CYRIA DAB2 DAG1 DCTD DDAH2 DEGS1 DHX37 DOCK1 DOCK9 DPF3 DSC2 DSC3 DUSP23 EFHD1 EGFR ELMO1 EML4 ENPEP EPS15L1 FAM151A FHIP1B FHL2 FLOT2 FTH1 FUBP1 FUT8 GAB2 GCH1 GJA1 GLDC GLIPR2 GNE GNG12 GNL3L GPRC5A GRAMD4 GSDME H1-10 HDGF HEBP2 HELLS HEXIM1 HOOK1 HP1BP3 HSPA2 HSPG2 IQGAP1 ISOC1 ITGA6 ITSN1 JAM3 KANK4 KHDC3L KIAA1217 KLF5 KSR1 LAMA1 LAMB1 LARGE2 LRCH1 LRRC1 LTV1 LVRN MARCKS MBD2 MBNL1 MCRIP2 MICALL1 MMP14 MORF4L2 MPP1 MPZL1 MSI2 MSX2 MTHFD2 MYO1D MYO9B NECTIN1 NHERF1 NHSL3 NID1 NPC2 NRDC NUCB2 NUDT3 NUP210 OAT OSBPL9 OTUD5 OVOL1 PALM2AKAP2 PAPOLA PAPSS2 PARVA PDCD4 PFKP PHC2 PHLDB3 PLCD1 PLEKHA6 PLEKHF1 PLEKHG3 PLEKHO2 PLXNA2 PLXNB2 PNP POFUT2 PPFIBP2 PPIC PPM1B PPP1R13L PRKAR1A PRSS12 PSME1 PTS PXN RAB11FIP5 RAB20 RAD23B RALB RASSF2 RBPMS RILPL1 RIPOR2 RP2 RPS6KA3 RRAD S100A11 S100P SAMHD1 SELENOH SEMA7A SEPTIN8 SFXN1 SH2D4A SH3GL3 SH3KBP1 SHTN1 SLC12A9 SLC1A3 SLC1A5 SLC2A3 SLC39A14 SLC6A6 SLCO4A1 SLCO4C1 SMS SNX1 SNX12 SORD SPTLC2 SRC STARD10 STS SUN2 SYNE2 TACSTD2 TDRP TEAD3 TENM3 THYN1 TIAM1 TINAGL1 TLN1 TMSB10 TNIK TOMM34 TPM1 TPM4 TRIM26 TRIOBP TSC22D2 TYMP TYRO3 UBE2S UGCG VGLL1 WDR74 YAP1 YRDC YWHAH ZFP36L1 ZNF362
Column: EMS201736-supplement-Table_S3.xlsx-RL_vs_normal-name

Genes (40): ACYP1 ADK AKAP1 ANXA8L1 CAPN2 CAST CBR1 CGNL1 CNDP2 COBLL1 COL6A1 DEGS1 DSC3 EFHD1 ENPEP FTH1 GJA1 GNG12 HELLS LARGE2 LRRC1 MBD2 MORF4L2 MPP1 OAT PALM2AKAP2 PAPSS2 PLXNB2 PTS SAMHD1 SH3GL3 SLC1A5 SLC6A6 SNX12 SPTLC2 STARD10 TNIK TOMM34 TSC22D2 ZNF362
Column: EMS201736-supplement-Table_S3.xlsx-RL_CHX_shared-name

Genes (190): ACOX1 ACSL1 AFAP1L2 AHDC1 AJUBA ALDH2 ALDH7A1 ALDH9A1 ALPG ARHGAP29 ARID3A ASS1 ATAD3A ATAD3B ATP1B1 ATP6V0D2 BCAM BCAT2 BHLHE40 BIN2 BZW2 CADM1 CALD1 CALM1 CBLB CD276 CDC42EP1 CDH1 CLUH CORO2A COXFA4 CTNNA1 CTNNB1 CTNND1 CTSL CTSZ CYRIA DAB2 DAG1 DCTD DDAH2 DHX37 DOCK1 DOCK9 DPF3 DSC2 DUSP23 EGFR ELMO1 EML4 EPS15L1 FAM151A FHIP1B FHL2 FLOT2 FUBP1 FUT8 GAB2 GCH1 GLDC GLIPR2 GNE GNL3L GPRC5A GRAMD4 GSDME H1-10 HDGF HEBP2 HEXIM1 HOOK1 HP1BP3 HSPA2 HSPG2 IQGAP1 ISOC1 ITGA6 ITSN1 JAM3 KANK4 KHDC3L KIAA1217 KLF5 KSR1 LAMA1 LAMB1 LRCH1 LTV1 LVRN MARCKS MBNL1 MCRIP2 MICALL1 MMP14 MPZL1 MSI2 MSX2 MTHFD2 MYO1D MYO9B NECTIN1 NHERF1 NHSL3 NID1 NPC2 NRDC NUCB2 NUDT3 NUP210 OSBPL9 OTUD5 OVOL1 PAPOLA PARVA PDCD4 PFKP PHC2 PHLDB3 PLCD1 PLEKHA6 PLEKHF1 PLEKHG3 PLEKHO2 PLXNA2 PNP POFUT2 PPFIBP2 PPIC PPM1B PPP1R13L PRKAR1A PRSS12 PSME1 PXN RAB11FIP5 RAB20 RAD23B RALB RASSF2 RBPMS RILPL1 RIPOR2 RP2 RPS6KA3 RRAD S100A11 S100P SELENOH SEMA7A SEPTIN8 SFXN1 SH2D4A SH3KBP1 SHTN1 SLC12A9 SLC1A3 SLC2A3 SLC39A14 SLCO4A1 SLCO4C1 SMS SNX1 SORD SRC STS SUN2 SYNE2 TACSTD2 TDRP TEAD3 TENM3 THYN1 TIAM1 TINAGL1 TLN1 TMSB10 TPM1 TPM4 TRIM26 TRIOBP TYMP TYRO3 UBE2S UGCG VGLL1 WDR74 YAP1 YRDC YWHAH ZFP36L1
Column: EMS201736-supplement-Table_S3.xlsx-RL_specific-name

Genes (75): ABAT ANXA6 APP ARFGEF1 ASAH1 ATF7IP BEND3 CD81 CGGBP1 COA4 CSRP1 CYP51A1 DEPTOR DLG3 EEF2K EFNB2 ETFA FDFT1 FN3K FTL GPT2 GTF2I H1-0 HAT1 HMOX1 HTT INA KDM5C KHDRBS3 KIAA1143 KIF20A KIF23 KIFC1 L1CAM L1TD1 LIG1 MCL1 NACC1 NENF NUDT4B OGT PIAS4 PMVK PPFIBP1 PPIL2 PTK7 PTPRF RIF1 RPLP0 RREB1 RRM2 SCD SLC16A3 SLC2A1 SPINT1 SPTLC1 SQSTM1 STX3 TACC1 TAGLN2 TIMELESS TK1 TMBIM6 TP53I3 TPK1 TPT1 TTF2 UBE2H UBE2T USP15 USP28 VAPA YOD1 ZMYM3 ZWINT
Column: EMS201736-supplement-Table_S3.xlsx-CHX_specific-name

Genes (278): ABCA1 ACACA ACE ACO2 ACSS2 ACTA1 ADD3 ADISSP AGA AGL AK4 ALDH1L1 ALDH2 ALDOC ALMS1 ANXA11 ANXA3 ANXA4 ANXA5 ARHGAP1 ARL8A ASAH1 ASNS ASRGL1 AVL9 BCKDHB BLVRB BRD9 BTF3 BUB1B C11orf98 CACNA2D1 CALB1 CAMK2D CAP2 CAPRIN1 CBX2 CCNA2 CCNB1 CCNK CDC20 CEBPB CGNL1 CHEK1 CHMP4A CHORDC1 CKAP2 CKB CLDN6 CNDP2 COX20 CPQ CPT1A CRABP1 CSDE1 CSNK1E CSTB CTBS CTSA CTSB CTSD CTSL DCPH1 DECR1 DHX29 DIAPH3 DLGAP5 DNAJC7 DNMT1 DUSP3 DUT EEF2 EFHD2 EIF1B EIF3D EIF3E EIF3G EML2 ENAH ERF ERICH1 FABP3 FADS2 FASN FAU FBP1 FGD6 FHL1 FN3K FNBP4 FTL GAA GART GBA1 GEMIN5 GGH GJA1 GM2A GNPDA1 GNS GPNMB GPR143 GSTA4 GSTP1 GSTT2B HELLS HEXA HEXB HK2 HLTF HMGA1 HMGCL HMGCS1 HNMT HPGD HSPH1 IFI16 IGFBP2 IMP3 INTS3 IQGAP2 IREB2 ITM2B JMJD1C KIF2C KIF4A KPNA2 L2HGDH LAMP1 LAMP2 LARP4 LCP1 LDHA LEFTY2 LMCD1 LRCH3 LRCH4 LSM14B LTV1 LYPLAL1 MACROH2A1 MAP7D3 MAPK6 MARCKS MDC1 MEMO1 MICAL1 MIS18BP1 MKI67 MMP14 MPI MRPL53 MTHFD2 MVB12A MYCBP MYL3 MYO5B NAGA NECAB1 NFATC2IP NGLY1 NHERF1 NHLRC3 NIPSNAP1 NIT2 NNT NOL7 NOVA2 NPC1 NPC2 NRDC NUDC NUFIP2 NUP153 NUP50 NUSAP1 OAT OCIAD2 OGFOD1 OLFM2 PAAF1 PDPK1 PEBP1 PFKFB2 PFKL PHC1 PHLDB2 PIAS2 PLAAT3 PLBD1 PLBD2 PLCB3 PLCH1 PPIL2 PRDX5 PRODH PRRC2C PRXL2A PSAP PSMF1 PTTG1IP PYGL RAB43 RAB4A RAB7A RACGAP1 RAD18 RENBP RGS10 RMP64 RNASET2 RNF213 RPIA RPL13 RPL38 RPL5 RPLP0 RPRD2 RPS21 RPS28 RRAGC RRM2 S100A11 SALL2 SCARB2 SCRN1 SERBP1 SERPINB9 SGSH SHMT2 SLC25A16 SLC25A24 SLC2A1 SLC3A2 SMC2 SNX4 SPAG5 SPART SPR STK38L SUN2 TACC3 TAF5 TAGLN2 TASOR2 TBC1D9B TDRD7 TFB1M TFRC THADA THNSL1 TK1 TNKS TOP2A TOX4 TPP1 TPT1 TRAFD1 TRIM22 TTC1 TXLNG TXN2 TXNDC9 UBE2C UHRF1 UQCC6 USP11 VEZF1 VPS25 VPS36 VRTN WDR62 WNK3 YBX3 ZC3H15 ZNF217 ZNF281 ZNF706
Column: EMS201736-supplement-Table_S4.xlsx-RSeT_pause_vs_normal-DEP_Normal_vs_paused_cells

Genes (374): ABCA1 ACACA ACE ACO2 ACSS2 ACTA1 ACTC1 ACTN4 ADD3 ADISSP AGA AGL AKT1S1 ALDH1L1 ALDH2 ALDOC ALMS1 ALPG ANKZF1 ANXA11 ANXA3 ANXA4 ANXA5 APIP ARHGAP1 ARL8A ARRB2 ASAH1 ASNS ASRGL1 ATXN2L AVL9 BCKDHB BLVRB BRD9 BTF3 BUB1B C11orf98 CACNA2D1 CALB1 CAMK2D CAP2 CAPN1 CAPRIN1 CBX2 CC2D1A CCNA2 CCNB1 CCNK CCZ1 CDC20 CDK5 CDKL5 CEBPB CGAS CGNL1 CHAF1B CHEK1 CHM CHMP4A CHORDC1 CKAP2 CKB CLDN6 CLPB CMAS CNDP2 COX20 CPQ CPT1A CRABP1 CSDE1 CSNK1E CSTB CTBS CTSA CTSB CTSD CTSL DBN1 DCK DCPH1 DDX21 DECR1 DGLUCY DHX29 DIAPH3 DLGAP5 DNAAF2 DNAJC7 DNMT1 DUSP3 DUT EDRF1 EEF1D EEF2 EFHD2 EIF1B EIF2A EIF3A EIF3B EIF3C EIF3D EIF3E EIF3G EIF3H EIF4EBP2 EML2 ENAH ENO2 ERF ERICH1 ERLIN1 FABP3 FADS2 FAM177A1 FAM20B FASN FAU FBP1 FGD6 FHL1 FN3K FNBP4 FSCN1 FTL FUCA2 GAA GART GBA1 GDI1 GEMIN5 GGH GJA1 GM2A GNAS GNPDA1 GNS GPKOW GPNMB GPR143 GSTA4 GSTP1 GSTT2B GSTZ1 HELLS HEXA HEXB HK2 HLTF HMGA1 HMGCL HMGCS1 HNMT HP1BP3 HPGD HSPH1 IFI16 IFI30 IGFBP2 IMP3 INTS3 IQGAP2 IREB2 ITGB1 ITIH4 ITM2B JMJD1C KIF15 KIF2C KIF4A KPNA2 L2HGDH LAMP1 LAMP2 LAMTOR1 LARP4 LCP1 LDHA LEFTY2 LMCD1 LPP LRCH3 LRCH4 LSG1 LSM14B LTV1 LUZP1 LYPLAL1 MACROH2A1 MAGED1 MAP7D3 MAPK6 MARCKS MCCC1 MDC1 MEMO1 MICAL1 MIEF1 MIF MIS18BP1 MKI67 MMP14 MPI MRPL53 MRPL57 MTHFD2 MVB12A MYCBP MYL3 MYO5B MYO5C NAA15 NAGA NAP1L1 NASP NAXD NCAPD2 NECAB1 NECAP1 NFATC2IP NGLY1 NHERF1 NHLRC3 NIPSNAP1 NIT2 NNT NOL7 NOLC1 NOVA2 NPC1 NPC2 NRDC NUDC NUDT12 NUFIP2 NUP153 NUP210 NUP50 NUSAP1 OAT OCIAD2 OGFOD1 OLFM2 PAPOLG PDPK1 PEBP1 PEG10 PFKFB2 PFKL PHC1 PIAS2 PINX1 PLAAT3 PLBD1 PLBD2 PLCB3 PLCH1 PMEL POR PPIL2 PRDX5 PRKAR2A PRODH PROSER1 PRRC2C PRXL2A PSAP PSMF1 PTAR1 PTTG1IP PVR PYGL RAB43 RAB4A RAB7A RACGAP1 RAD18 RASA2 RB1CC1 RENBP RGS10 RMP64 RNASET2 RNF213 RPIA RPL13 RPL22L1 RPL27 RPL29 RPL34 RPL36AL RPL38 RPL5 RPL6 RPLP0 RPRD2 RPS10 RPS18 RPS21 RPS28 RRAGC RRM1 RRM2 S100A11 SALL4 SCARB2 SCRN1 SERBP1 SERPINB9 SFSWAP SGSH SHMT2 SHTN1 SLC25A16 SLC25A24 SLC3A2 SND1 SNX4 SNX8 SPAG5 SPART SRPK1 STK38L STRAP STX3 SUGT1 SUN2 SYNE2 TACC2 TACC3 TAF5 TAGLN2 TASOR2 TBC1D9B TDRD7 TFB1M TFRC THNSL1 TK1 TNKS TOP2A TOX4 TPP1 TPT1 TRABD TRAFD1 TRIM4 TTC1 TXLNG TXNDC9 UBAC1 UBE2C UBE2O UCK2 UHRF1 UQCC6 USP11 VAC14 VARS1 VAT1 VEZF1 VPS25 VPS36 VRTN WDR62 XTBD1 YBX3 YME1L1 ZC3H15 ZNF217 ZNF281 ZNF589 ZNF706
Column: EMS201736-supplement-Table_S4.xlsx-RSeT_release_vs_pause-DEP_paused_vs_pause-released_cells

Paper: PMC7617234
